Paper: PMC13646858
Source: Rummagene, which extracts columns of genes from supplementary tables. Genes are given as human symbols even where the study used another organism, and not in the table's order.

Column: ALL-81-3620-s004.xlsx-Sheet_1-Gene
Genes (1727): NCKAP1L WDR86 WFDC1 LAMC1 SMOC2 MSRB3 NAP1L3 KCNA2 COX7A1 ENPP6 PLAAT5 SV2A FYN SRL CUBN CD1D STRA6 C3orf70 SULT1C2 CLIC4 PCSK1 TOX2 RSPO3 AK5 CCL14 FGF7 CFAP300 KLHL23 COL22A1 RASD2 HAPLN1 LIMD2 SLC5A7 CLGN GALNT17 C16orf54 ADRA2A RNF157 CLU TDRD10 ADGRF5 FOXD1 CTNNA3 TNFSF12 FHL5 BATF3 TBC1D1 MMP16 IL33 ADCY2 FADS3 SYNE1 CCDC85A PRELP CIMAP3 ADAMTS1 CCR2 SHISAL1 RUNX1T1 TSPAN1 NID1 BHLHE22 STXBP5L RASGRP2 TSPEAR NT5C1A EPHA7 CLDN5 KIF5A CD248 CACNA1I NPHP1 PLPP7 HEYL CFI TAFA4 RASSF8 THBS1 HABP4 DACT3 ATP1A2 CCDC80 SCARF2 IGFBP4 AKT3 PELI2 LAMA2 TTC7B ZNF583 ADGRA2 TCEAL7 TSPYL5 TTLL7 STK33 NLGN2 SPSB4 SLCO1C1 BHMT2 FARP1 COL13A1 ZCCHC18 KIRREL3 EPDR1 ADH1B LINGO1 THPO CALD1 PXDN ADAM33 IHO1 SCN3B DNAJC12 PRKG1 FBXL7 APOE P2RY8 CLMP PLA2G4C IGSF9B CCDC141 LOXL3 CYYR1 EMILIN2 JCAD MPEG1 PHF24 HVCN1 XPNPEP2 STAB2 CACNA2D2 RHOBTB1 PCDHB7 FOLR2 SFXN3 ZNF835 LEPR DNAJC18 PZP KCNN4 PDLIM7 SPTB CD200 REM1 UCHL1 MYOZ2 BICC1 MSTN VAT1L EOMES CRHBP CDKN1C CCL11 ADAMTS7 COCH PLCD4 GATA2 DACH1 ADAMTS12 HAND2 LHFPL6 FMO3 NEDD9 LRCOL1 NEK6 TCEAL2 GIMAP4 PKDCC F13A1 CPXM2 FAXC CDH11 POPDC2 GRIK3 RHOU NHSL2 CADM3 SUSD5 CYRIA LRFN5 PON3 ZEB1 XKR4 TUB NBEA EGFL7 SDC2 MEOX1 KCNT2 FN1 KCNA3 RYR3 RHEX TMEM176A CDC42EP2 PDGFB ADH1A HDAC9 CALHM5 GRIN3A SLC6A16 ARMCX2 CYS1 FAM110D DTHD1 KCTD12 NRP2 MUSK LRRC15 CORO2B GXYLT2 RAB40A MMP27 CSMD1 APLNR TSHZ3 SEMA3E ADGRL3 STON1 APCDD1L CLIC2 CCBE1 TXLNB KCNT1 ENG MS4A14 KIF5C RASL11A LGALS1 BST1 ITGA9 DPT SCN2B TRABD2A HFM1 FAT3 ITGA11 MSH4 PRRX1 SP140 ADAMTS9 MPZ GPRC5B SELENOM PDGFRL TMEM71 DPYSL2 SHISA4 HECW1 NUAK1 NFATC1 TRAM2 CSGALNACT1 IL18R1 GJA4 ZNF233 RIMS4 RTL5 IGSF1 ADCY1 DNAJB5 MAGEH1 SLC43A1 PURG SSTR1 MAN1C1 SEL1L3 REEP2 ADH4 C13orf46 FRRS1L PCDH19 CD163 C10orf90 SIGLEC1 GPX8 PLCB4 CABP1 MAMLD1 MAP3K20 BRINP3 CPE SPEG ILDR2 TIE1 HID1 SVEP1 BCAS4 HSPB7 PAPPA ZNF385D DTNA SOX10 KCNN3 FAM180A GLT8D2 FSTL1 TMEM95 PPP1R14A CHKA KCNIP4 MYADM SYT1 NRXN1 DCN CEP126 RAMP2 CMTM3 SUGCT VPS13C PIEZO2 SP5 BATF MMRN2 ACTA2 MCTP1 ENPEP LIMS2 STAT4 TPSAB1 SNAP91 PTPN5 SOX17 GMPR KLKB1 HPCAL4 LHFPL2 TRAT1 ZMAT1 SEMA3C TMEM200C ALK FHAD1 GCSAML SLC2A4 FOXL1 C1QB CTSK CDH2 ABCA10 FSD1 C11orf96 FLRT1 PLEKHO1 CCM2L ISM1 NNMT AKAP12 ZNF385B SSUH2 CNR1 GBA3 SCN3A PCDH9 SGCA NAV3 RFTN1 SMIM10 CD37 SELP ATRNL1 TAMALIN GPR20 TNXB KRT222 CD180 GSTM5 ALDH1B1 TNN STARD13 RGS7BP DNAH7 PCDH18 C1orf115 KCNB1 ADCY4 TRAF3IP3 THSD7A CLEC12A DGKB DLK1 NOVA1 HDC FAM162B CMA1 SLC18A2 RPEL1 ZEB2 PPFIA2 HMCN2 COL12A1 DCLK1 DLGAP2 CCDC68 ISLR STAB1 SLC16A4 RUBCNL S1PR1 HRH2 SLC45A3 PDE3A PCDH12 ATP10A MS4A4A LY9 RGS2 MEF2C PRKCB CALHM2 TULP2 PDE1B ADAMTS5 BHLHE41 CSPG4 GFPT2 ITGBL1 BMX PRTG GPR176 NOSTRIN LONRF3 TESPA1 EGFLAM PHLDB1 PLEKHB1 CDH6 COL6A3 ADAM22 CSRP1 GRK5 KLF2 GRAMD1A DOK6 KIAA1549 EFHD1 PTPRM CREB3L1 LIN7A KCNJ12 C3 GPER1 ADCY5 SELE ASB5 KIF19 KCNMB4 COLEC11 GPR183 ITGA7 CACNA1C FMOD MGP PPP1R12B SPARCL1 LRRC2 PABPC5 ETS1 TEK ELN CFL2 FSTL3 SLITRK5 C16orf89 CNTFR SULF1 KCNJ8 EBF3 AARD CHRM3 PLXDC1 AMPD1 CCDC188 ANGPTL2 TMEM47 GRID1 WDR17 ADAMTS6 FBN1 ENPP1 GJC2 AEBP1 TRPA1 CHST9 SYNPO PTGDR DIO3 NPR1 MYOC PLA1A FAM228A RAB37 MAP1B TENM1 GRIN2A VCAM1 WFS1 ISL2 FBXL22 LYL1 HSPB6 SPMIP5 KCNK2 ITGA5 FOXF2 EFCC1 PCYT1B MYL9 COL5A2 TGFB2 PLCL1 ARHGEF40 LTK PMEPA1 OR51E1 NRROS SIGLEC6 GLI2 CD302 BIN1 PRUNE2 QPCT HHIPL1 MFAP5 GRIK4 FLT4 MKX IGFBP6 PCSK2 NPTX2 ST6GALNAC3 CNKSR2 LPP ITGA8 PLA2G2C IP6K3 ADAMTS15 TBXA2R SIGLEC11 HSD17B6 HOXD3 ZC3H12B GPR173 FTCD UBXN10 SORCS1 CDK14 ZNF521 PLXND1 OGN PDE5A TLCD3B ERG DAPK1 EPHB1 P2RY14 PGPEP1 FMN2 TYRP1 CIBAR1 SOX8 PREX2 MICU3 ZNF423 QPRT RAMP3 PLCB1 FBLN2 ZNF483 SOBP MOV10L1 KIAA1755 ZNF728 DOCK11 CHRD LURAP1L FGF12 COL1A1 MYCBPAP GIPC3 VCAN CTNND2 GNG7 TMOD1 LOXL2 F2R EMID1 VEGFC TMEM140 CHRDL1 SEMA6D PCDHB10 L1CAM TGFB1I1 SCN9A CNTN2 PNMA8A SIGLEC8 DIPK1B COL23A1 CRYGN BMP5 FOXC2 ST6GALNAC5 ZBTB47 OLFML2B ANGPTL1 RCN3 TMEM255A CAPN11 ANXA6 CYTL1 CNTN4 IGDCC4 TAFA1 SMTN ERICH3 ACTC1 CD5 FKBP10 CHD5 PLPP1 JAM2 RND2 HK3 OPCML SLC24A4 COL24A1 LRCH2 SLC9A5 PKD1L3 CD300C RELN NRIP2 PTGER3 MME ANGPTL7 LOXL1 PTGIR FXYD7 CDO1 TMEM119 MYO15A MYOM1 MEOX2 SAMD4A LUM GREB1L COL25A1 LOC102723407 VIM HS3ST2 ROBO4 DRP2 TCEAL3 BEND7 CLEC1A TGFBR3 SORBS1 B4GALNT1 PLOD3 MGAT3 PYGM TTN HMGCLL1 RASA3 PTX3 GGT5 CPED1 TEN1 ZNF578 LCN10 PRICKLE1 SHISA3 IRS1 PRCD CUX2 TFF3 FAXDC2 NEXN FABP3 PLCXD3 ARMCX1 CPNE6 DAAM2 ITGB3 MYOCD CLEC14A LRRC32 CPA3 NLGN4X GPC4 CCL18 CLIP3 GALNT15 PLN FAM171B NRP1 SLC4A3 DRD1 SCUBE1 COL21A1 FOXF1 GPR50 KLF15 CRISPLD2 ITM2C DRD2 ATOH8 GABRR1 ECRG4 FAM131B COL4A5 SGCD LY96 RUFY4 RBMS3 PTCHD4 COL1A2 SLC17A9 CEP85L KHDRBS2 FILIP1L NRCAM KLHL4 ZNF660 PDE1C TRPM3 TOX DENND3 AXIN2 PRDM6 MAMDC2 SMAD9 TMEM100 ARHGAP20 DEFB124 PTCHD1 ADGRD1 GALNT16 PCDHB12 DENND5B NEK10 CKB RCSD1 SYNDIG1 SAMD14 ASTN1 CMTM7 TRABD2B KIF21B CCR7 PKD1L2 CACNA2D1 DDR2 BAALC OMG GNG11 OPRL1 INSC NECTIN3 ITM2A ANTXR1 TMEM158 PDZRN4 IQGAP2 MEGF10 CFAP54 NDNF PPM1H UNC5A SCHIP1 PDE7B STOX1 PLAAT3 DHH OR1L8 FAM110B PLP1 PEAR1 GASK1A IL5RA TRIM54 STK32B MXRA7 ADAMTS10 THBS4 BICD1 UBE2QL1 CCL19 SOX18 HPD RYR2 LBH OLFML1 GAREM2 THY1 NALF1 EZHIP NXPH3 BRSK1 KIT CD34 ACTN2 LHX8 SMIM24 TPM2 FGF2 GPC6 PDE2A GRIK5 SGIP1 CAVIN1 SCN1B ORAI2 HMCN1 COL6A2 GIMAP1 MEIS3 DERL3 TBX2 NR5A2 NLGN1 RGS22 INA LILRB5 SLC35F1 MASP1 HGF CAVIN3 CFAP221 ANGPT1 RGS13 EVI2B ST8SIA1 PAMR1 CLSTN2 TFPI KCNMB1 MFAP4 LMOD3 AOC3 ANGPT4 ANTXR2 ABLIM3 CEACAM21 FGD5 ADRB3 CD163L1 DSCAML1 DYSF FGF13 GLIPR2 PNMT ARHGEF25 SMPD3 HSD17B2 CALHM6 GIMAP8 MPV17L SHC2 ATP8B2 CCL23 TTYH2 CELF2 SRPX LTBP1 UNC5C SERP2 TSPAN2 NRG3 IRF4 FABP4 BCAT1 LVRN RASL12 HTR2A TSPYL2 EFEMP2 GVQW3 ADGRL4 GPR65 MAB21L2 PIP4P2 OMD NRN1 FERMT2 NRK ICAM2 TRHDE NRXN3 LAX1 PLAC9 THBS2 EYA4 SHC3 RIPOR3 PCDHB5 FIBIN MALRD1 OTOGL ALDH1A2 MRC1 CPZ PODXL SNED1 FOXD3 NPY1R MYRIP RNF150 DTX1 ENPP3 MUC19 RFTN2 CHRM2 CLDN11 CD40LG REEP1 MGAT5B SERPING1 SLC9B1 RBFOX3 GIMAP6 PI16 NCAM1 BTK MAN1A1 PDK4 CSF2RB KLF17 LAMA4 MAGI2 ECSCR PID1 AFF3 SLC8A2 TMEM273 SCARA5 PLIN4 MMRN1 GDF10 ZNF582 MAS1L TNS1 SOX5 RUNDC3B GPIHBP1 NUP210L GNAZ C7 CAND2 DAB2 DUSP26 EGR1 NPR2 TAL1 SYNC CD36 ITGAM DNM1 ALDH1L2 COLEC12 ASXL3 SLIT3 ST3GAL5 TBX18 ERVFRD-1 CLCN4 SLC45A1 CRACR2A MS4A2 CHN1 AGMO NPAS4 NPTXR DLL4 ART4 ARTN ERBB4 HEPH TAFA5 FHL1 CPEB1 BSN NPAS3 FBLN7 IGFBP7 SAMD3 BMPER TCN2 FAM107A GATA6 EMCN TMEM130 CDC42EP3 MMP2 GNAO1 ELOVL2 DPYSL3 USHBP1 SCAMP5 ACSS3 IGFBP5 MUC2 LRRTM1 ADRA1A CCDC136 RASGRP4 VSIG4 SLC5A4 C1S TRPC1 HSH2D CPNE5 SLC38A11 ANGPT2 IL16 CP GIMAP7 ARHGAP15 VGLL3 RARRES2 PRR16 DENND2A GDPD5 IFFO1 LRMDA NOS3 SEMA3G CNTNAP1 ST6GAL1 KCNQ3 CAVIN2 RXRG RGS4 FGF22 FBN2 CACNB2 DCDC2C MPDZ KCNH2 ENTPD1 SLC39A8 SERPINF1 CORO6 DNAJC6 CTSF TEAD2 ENTREP2 GIMAP2 KL SCIMP MYL3 WDFY4 SLAMF6 RAB23 MFNG PLSCR4 MYO3B EMX2 ADAMTSL3 LIX1L CEP112 NXPE3 AMPH POU2F2 COL4A1 DPY19L2 ACOT9 RGS5 TMEM108 SGCE ADD2 FAIM2 PDE4A CADM2 HPGDS PDE9A TWIST2 BEND5 GRIK2 POU5F1 DCHS1 NRXN2 COL15A1 TNFRSF1B FXYD2 KY RIPPLY2 KCNQ4 CRLF1 VIPR2 KBTBD11 ZNF536 MYOT YPEL4 NR2F2 DMGDH SEMA5B C1QTNF1 ATP1B2 CACNA1A LYVE1 GLIS3 MYLK LRRC4B DEPP1 IQSEC3 LMOD1 GIMAP5 ADPRH STARD8 PDGFC GDF11 FXYD6 SMARCD3 STC2 KCNMA1 CASQ2 LRRN1 FBLN1 ITGA1 GREM2 COL8A1 STON1-GTF2A1L MYO16 BCL6B FGF10 FRMD3 COL4A3 MARVELD1 FAM184A MS4A7 PTPRB GOLM1 PALM ADAMTS2 COL6A1 EBF1 DIRAS1 GRAP RAB3C PLEKHH2 ADAMTS3 SLFN11 BMERB1 AOX1 IGF2 RASGRF2 ETV1 SCN7A FGL2 TSPAN18 CCL13 PTH1R RGS9 PLA2G5 MSR1 MYEF2 VSTM4 FAR2 CCL2 KLF9 PDE3B TLL1 LGI1 PAPOLB MRAS HOXD8 ADCYAP1R1 NR2F1 GPR34 FAP ASPN SOD3 COX4I2 APOD SGCB SV2B TFPI2 TMEM255B ITIH5 SLITRK3 CLEC9A CC2D2B ANO2 FREM1 PPP1R1A SYTL2 NFATC4 HIC1 SH2D1A AJAP1 KCNH8 GREM1 SALL2 CERCAM FXYD1 FEZ1 KLHL30 KLHL6 HSPG2 IRAG1 FRMPD4 NID2 PNCK SYNE3 LDLRAD2 TIMP1 COL28A1 DRC8 ENPP2 SNAP25 FGF14 ADAMTS16 BMP6 IQCJ-SCHIP1 PDCD1LG2 PRKD1 SYCP2L TM4SF18 SSPN ZNF704 JAM3 A2M LIFR CPLX1 LGI4 BAG2 ADRB1 NES PHACTR3 PTGDS CDK15 EIF5A2 CNN1 CCDC40 FAT4 KLRG1 JAKMIP2 CXCL12 ADORA1 CRACD CREB5 SLIT2 BMPR1B WIPF1 PRPH2 MRO OSR2 HAS2 RARRES1 CNGA3 OSR1 NAALAD2 TCF21 TMEM204 RHOBTB3 CCDC3 LRRC17 HIF3A KIAA1614 PIANP KHDRBS3 PCOLCE SH3RF3 COL3A1 TMEFF2 GJA5 ROR2 SALL1 IL3RA ECM2 RASD1 CCDC149 LMO3 CADPS DES HTRA1 GABRA2 MYO18B RAMP1 TGM2 DMD TMEM132C B3GALT2 CD27 HSPA12B ITIH3 PCDHA6 MCF2 JPH3 TSPAN4 JPH2 GPR37 FBLN5 GPX7 C8orf88 IGSF21 PCDHB4 MAP1A ADAM12 NKX6-1 EPHA3 RHOJ BCHE C1QTNF7 SPDYE3 ZFPM2 NMUR1 PRSS23 PDE4B FKBP7 IGSF10 LGI2 FAM124A HRCT1 NACAD SH3KBP1 ARID5A PTGFR COL4A2 CCN5 P3H3 CLEC3B PHF21B CNRIP1 PDLIM3 STX2 ADAMTSL1 ZBTB16 FRMD5 P2RX2 RIMS1 STARD9 ANKDD1A PGM5 ZNF853 CD84 TNFSF8 CTSL GFRA1 SLC17A7 RAI2 ABI3BP CCR4 HSD17B14 DYNC1I1 SYPL2 AGT CAV1 MZB1 RNASE1 ELMO1 PENK CAMK1 GASK1B ANO5 WSCD1 CCN4 GLIS2 KCND2 KANK2 SGSM1 PKD1L1 FIGNL2 NEGR1 TMEM35A RBPMS2 TAGLN CORIN OLFM1 PNMA8B ADORA3 GNB3 CMKLR1 FLT3 TMTC1 GUCY1B1 VWA3A FLRT2 MRGPRF TGFBR2 CYTH4 PHLDB2 PEBP4 CXCR4 PKIG SNTG2 EDNRB ABCA9 NKD2 TRPC6 RET TSPAN8 F10 ASPA EDNRA MYCT1 SLC25A48 IL10RA FBXW10 TNFRSF11B FILIP1 RAB3IL1 SMIM41 SHANK1 IL33R FGFR1 MSC SEMA3B PRDM8 RASGRP3 NALCN CCL21 HTRA3 ASB2 SPOCK1 AQP1 GRIN2B MMP19 DDIT4L CYBRD1 ARHGEF15 FLNC PRRT2 GFRA2 ACVRL1 PROX1 STK32A IL1RAPL1 ZCCHC24 RERGL TPPP3 ABCA8 CDH19 SIGLEC14 KLHL33 C1R ADAMTS8 KCNE4 RAB44 CCDC102B MGAT4C DNAI7 SEMA6B CHSY3 DZIP1 PDZD4 SEMA3A OLFML3 LRRC3B FZD4 TLR4 CC2D2A SYT11 P2RX4 NKD1 PRRG3 DAB1 EPB41L2 SHE KIF7 COL6A6 ACSM5 NTM PGR DCC MAPK10 CPQ LRRC25 FAM13C ESR1 COL5A1 TBC1D30 DPP4 PARP15 GFRA3 SLC9C1 SDC3 SFRP4 RSPO1 RBP5 LDB2 LRRC4C SPAG8 SDK1 HPSE2 GPM6A CTXN1 RSPO2 DGKG P2RX1 SYNM TIMP3 CHST10 ASTN2 CTHRC1 MCAM PKHD1L1 RORB ZBTB10 LSAMP SULT1C4 RENBP DTX3 ARHGEF6 ARRDC5 SLC35G2 IRAK3 DIXDC1 SLC8A3 AVPR1A CASQ1 ODAD4 GNG2 TRIM9 TMEM176B HEY1 LRP1B RECK ENOX1 FLNA GRIK1 SLC2A7 DNAI4 TPM1 SPON1 PCP4 TMEM272 ACKR1 ADRA2B NOVA2 FCN1 KIAA0408 SELL IL7R SCUBE3 MEI1 ZNF280B PEG10 LDB3 MAPK4 CYGB CACNA1H TACR1 PDGFRB BLID ZFP92 ANK2 CCRL2 BNC2 SMOC1 USP51 TWIST1 ATP8A2 CILP PECAM1 MYH11 COL14A1 UBQLN3 CDH5 CHRDL2 PPP1R9A SLC8A1 DIPK2B MXRA8 KCNMB3 LRRN4CL SBSPON TPSG1 CBLN3 C1QTNF2 ESRRG ASIC2 PMP22 VIP TBX5 SCN2A ACTG2 JPH4 PRKAR2B ARSL ARHGAP29 TEX14 CD209 SSC5D AVPR2 GLIS1 STMN3 GPC3 CCDC8 IL17D SEPTIN4 TRAF5 KCNA5 INHBA MMP11 CHST15 CYP2U1 LRRC49 PLPPR4 INMT PODN MEDAG DCLK2 PARVB PCDHB11 ACACB PAK3 RBM24 MPP2 HHEX TSPAN11 ZNF610 ADGRB3 WIF1 WFDC3 TNFRSF13B EMILIN1 ADAMTS19 CDH23 HRC NT5E TPO LDLRAD4 DNALI1 LCNL1 RGN NMNAT2 GUCY1A1 FNDC5 DPEP2 FNDC1 IL2RA POSTN NPDC1 APBA2 NCAM2 ATP2A3 PTPRD ARHGAP6 MAP3K12 MAOB RASSF4 PDE1A APBB1 SMIM38 SH2D3C CFD ABCA6 GCK CFH RERG RGS6 SYNPO2 RAB9B CD93 RP1L1 PARM1 SFRP2 LHX6 IGF1 SYDE1 PLXNA4 COL9A3 LCN6 CCL16 OR6Q1 TNS2 ZNF469 SEMA3D MMD EVI2A CLIC5 SPARC ABCA4 GEM ABCB1 TACR2 ANPEP F2RL2 TSNAXIP1 NME5 TRPV2 PRKG2 ZFHX4 COL4A6 MAP6 VASH2 LARP6 ZNF831 BGN ABCC9 BMP4 SLC1A2 GRIA3 EBF2 HS3ST6 RGL3 CASP12 DLC1 F8 PLCE1 POPDC1 TPSB2 GJC1 STUM RADIL CTSG PKN1 CD28 PDE10A INHBB FRZB FES SIRPB1 RCAN2 ESR2 PRXL2C PTGIS PRIMA1 TPSD1 NTRK3 FIGN HDX FLI1 RIPOR2

Column: ALL-81-3620-s003.xlsx-Sheet_1-genes
Genes (47): SMIM38 ADCYAP1R1 FMOD SALL2 C8orf88 PLCXD3 EPS8 ZNF135 CLEC4F TRABD2B ITM2A FBLN5 RECK ADAMTSL1 TGFBR3 CC2D2A CCBE1 IGSF10 CDKN1C PENK NME4 ARMH4 ZNF853 TFF3 TMEM132C SULT1C4 NDNF MTURN VIT SSTR1 PDGFC ARMCX1 FAM107A ADRA2B CCDC8 PIK3R1 MAMDC2 SDC2 ARHGAP6 PRRG3 ABCA8 FAM180A B4GALT6 DNAJB4 POU6F1 CNTNAP3B TMEM8B

Column: ALL-81-3620-s001.xlsx-Sheet_1-genes
Genes (27): SLC28A3 HES2 MTSS1 IL17RE EGR1 TBC1D8 PDZK1IP1 PTPN13 GCH1 HAS3 CXADR TMPRSS4 RNF207 ARHGEF16 GPR39 ETV7 KCNK6 VPS9D1 STARD5 RUFY4 PLAU ZNF276 TNFRSF25 PHKG2 TMEM132A KIF14 SPIRE2
